Paper: PMC6606950
Source: Rummagene, which extracts columns of genes from supplementary tables. Genes are given as human symbols even where the study used another organism, and not in the table's order.

Column: fphar-10-00696.nxml--Target_Gene
Caption: various proangiogenic factors and regulates many genes that play important roles in angiogenesis ( **Table 1**)  Angiogenesis-Related Genes That Are Transcriptionally Activated by HIF-1c-METLRP1HO-1GPIMIC2VEGFEG-VEGFENGET1LEPTGF-β3α1β-ARADMNOS2TFFMMP2PDGFβFN1PAI-1UPARP4H (I)ANGPT2KRT19KRT14KRT18
Genes (19): ADM, ANGPT2, CD99, EDN1, ENG, FN1, GPI, HMOX1, KRT14, KRT18, KRT19, LEP, LRP1, MMP2, NOS2, PLAUR, PROK1, SERPINE1, VEGFA
